Gene lists read by software from the paper's tables and supplementary files (Rummagene). Names were converted to human gene symbols, whatever the organism studied; row order is not kept.

Genes (795): ABCB1, ABI3, ABLIM1, ACP5, ACTG1, ACTN1, ADAM19, ADAM28, ADAMTS6, ADGRE5, ADGRG1, ADRB2, AFAP1L2, AGPAT5, AHI1, AHNAK, AHR, AKAP5, ALOX5AP, ANKRD26, ANKRD28, ANKRD37, ANXA1, ANXA2, ANXA5, APBA2, APOBEC3C, APOBEC3G, APOBEC3H, APOC1, APOE, AQP3, AREG, ARG2, ARID5B, ARL4A, ARL4D, ARMH1, ARRDC2, ARRDC3, ASB2, ASCL2, ATF3, ATF5, ATL1, ATP1B1, ATP1B3, ATP2B1, ATP8B4, AUTS2, B3GNT5, BACH1, BACH2, BAG3, BATF, BAX, BBC3, BCAT1, BCL2, BCL2A1, BCL2L11, BCL3, BEST1, BEX3, BHLHE40, BIK, BIRC3, BLK, BLVRB, BMERB1, BPGM, BTG1, BTG2, BTLA, C12orf75, C1orf162, C1orf21, CA2, CACYBP, CADM1, CALR, CAMK1, CAMK1D, CAMK4, CAPG, CARD16, CARS1, CASS4, CAV1, CBR3, CCDC141, CCDC34, CCDC50, CCL18, CCL20, CCL3, CCL3L1, CCL4, CCL4L2, CCND1, CCND2, CCNH, CCR2, CCR4, CCR6, CCR7, CD109, CD160, CD200, CD200R1, CD226, CD27, CD28, CD38, CD4, CD40LG, CD5, CD52, CD55, CD59, CD63, CD69, CD7, CD70, CD74, CD79A, CD82, CD83, CD84, CD8A, CD8B, CD9, CDC25B, CDK6, CDKN1A, CDKN2A, CDKN3, CEBPD, CEMIP2, CH25H, CHD7, CHI3L2, CHMP1B, CHN1, CHST12, CHST7, CISH, CITED2, CLDND1, CLEC2B, CLECL1, CLIC3, CLU, CMC1, CMSS1, CMTM8, COL6A2, COL6A3, CORO1B, COTL1, CPEB3, CPNE2, CPNE7, CREM, CRIP1, CRIP2, CRTAM, CRYBG1, CSF1, CSGALNACT1, CSRNP1, CST7, CTH, CTLA4, CTNNAL1, CTSA, CTSB, CTSC, CTSH, CTSL, CTSW, CX3CR1, CXCL13, CXCL16, CXCR3, CXCR4, CXCR5, CXCR6, CYB5D2, CYSLTR1, CYTH3, DAAM1, DAPK2, DBN1, DDIT3, DDIT4, DDX3X, DDX43, DKK3, DNPH1, DOK2, DPP4, DRC9, DTHD1, DUSP1, DUSP10, DUSP16, DUSP2, DUSP4, DUSP5, DUSP6, EGR1, EGR2, EGR3, ELOVL4, EMP3, ENC1, ENO1, ENTPD1, EOMES, EPAS1, EPHA4, EPHB6, ERN1, ETV1, EZR, FAAH2, FABP5, FAM107B, FAM177A1, FAM3C, FAS, FASLG, FBLN7, FBXO32, FCER1G, FCGR3A, FCRL3, FCRL6, FDXR, FEZ1, FGFBP2, FGFR1, FGL2, FGR, FIRRM, FKBP4, FLNA, FLNB, FLT3LG, FOS, FOSB, FOSL2, FOXP1, FOXP3, FRMD4B, FTL, FURIN, FXYD1, FXYD2, FXYD7, FZD3, G3BP2, GABARAPL1, GADD45A, GADD45B, GADD45G, GALNT2, GAPDH, GATA3, GBP1, GBP2, GBP5, GCHFR, GCNT1, GCSAM, GEM, GFOD1, GFPT2, GIMAP4, GIMAP7, GK, GLA, GLIPR1, GLRX, GLUD1, GLUL, GNA15, GNG4, GPAT3, GPCPD1, GPR15, GPR171, GPR183, GPR25, GPR65, GRAMD1C, GSTM2, GYG1, GZMA, GZMB, GZMH, GZMK, H1-10, H1-2, H1-3, H1-4, H2AC11, H2AC6, H2AJ, H2AZ1, H4C3, H4C6, HAVCR2, HBA1, HBA2, HBB, HERC5, HES4, HIF1A, HIPK2, HLA-DMA, HLA-DPA1, HLA-DPB1, HLA-DQA1, HLA-DQA2, HLA-DQB1, HLA-DRA, HLA-DRB1, HLA-DRB5, HMGN2, HMOX1, HNRNPLL, HOPX, HOXB2, HPGD, HSH2D, ICAM1, ICAM2, ICOS, ID1, ID2, ID3, IER2, IER3, IER5, IGFBP2, IGFBP3, IGFBP4, IGFLR1, IKZF2, IKZF3, IKZF4, IL10, IL12RB2, IL18RAP, IL2, IL21R, IL27RA, IL2RA, IL2RB, IL32, IL4I1, IL4R, IL6ST, IL7R, IL9R, INPP5F, INSIG1, IRS2, ISG15, ITGA1, ITGA4, ITGA6, ITGAE, ITGB1, ITK, ITM2A, ITM2C, IVNS1ABP, JAML, JUN, JUNB, KCNN4, KDM5B, KDM6B, KIR2DL3, KIR2DL4, KIR3DL1, KIR3DL2, KLF10, KLF2, KLF3, KLF4, KLF6, KLRB1, KLRC1, KLRC2, KLRC3, KLRD1, KLRF1, KLRG1, KPNA2, KRT86, LAG3, LAIR2, LANCL2, LAYN, LDHA, LDHB, LDLR, LDLRAD4, LEF1, LGALS1, LGALS3, LILRB1, LIMA1, LIMS1, LITAF, LMCD1, LMNA, LMNB1, LMO4, LRIF1, LRRC2, LRRN3, LSR, LST1, LTA, LTB, LY96, LYN, LYPD3, LYST, MAF, MAFF, MAGEH1, MAL, MAML2, MAP1LC3A, MAP3K8, MARCKSL1, MAST4, MCAM, MCM7, MCOLN2, MDM2, MID1IP1, MIDEAS, MIF, MLF1, MLLT3, MPP1, MS4A1, MS4A6A, MSC, MT1E, MT1F, MT1G, MT1X, MT2A, MTHFD2, MTSS1, MYADM, MYBL1, MYC, MYO1E, MYO7A, MZB1, NAB1, NAMPT, NBL1, NCF1, NCOR2, NCR3, NDFIP2, NELL2, NET1, NEU1, NFKB1, NFKB2, NFKBIA, NFKBID, NFKBIZ, NINJ1, NINJ2, NKG7, NLRP3, NLRP6, NMB, NOSIP, NPDC1, NPW, NR3C1, NR4A1, NR4A2, NR4A3, NSG1, NT5E, NUCB2, NUDT4, NXPH4, OAS1, OASL, ODC1, ORAI2, OSM, P2RY8, PABPC1, PAM, PASK, PBX4, PCSK1N, PDCD1, PDCL3, PDE3B, PDE4A, PDE4B, PDE4D, PDE4DIP, PDE7B, PDLIM1, PDLIM4, PECAM1, PELI1, PELO, PER1, PERP, PFKFB3, PFN1, PGAM1, PGAP1, PHACTR2, PHLDA1, PHLDA2, PIK3AP1, PIK3R1, PIM1, PIM2, PIM3, PKIA, PKM, PLAC8, PLAUR, PLCG2, PLEC, PLEK, PLEKHA5, PLEKHF1, PLEKHG2, PLIN2, PLK2, PLPP1, PLSCR1, PMAIP1, PMEPA1, PNP, POLR1E, POU2F2, PPIF, PPP1R14B, PPP1R15A, PPP1R2C, PRDM1, PRF1, PRKCA, PRMT9, PRNP, PRRG4, PRSS23, PTCH2, PTGER2, PTGER4, PTMS, PTP4A1, PTPN6, PTTG1, RAB11FIP1, RAB27A, RAB29, RAB34, RAB37, RAB38, RAB9A, RASD1, RASGEF1B, RASGRP2, RASL11A, RBBP8, RBKS, RBPJ, RDH10, REC8, REL, RELB, RGCC, RGS1, RGS16, RGS2, RHOB, RHOH, RILPL2, RIPOR2, RNF130, RNF19A, RORA, RTKN2, RUNX2, RYR2, S100A10, S100A11, S100A4, S100A6, S100B, S1PR1, S1PR4, S1PR5, SACK1D, SAMD3, SAMHD1, SAMSN1, SARDH, SAT1, SATB1, SC5D, SCGB3A1, SCML1, SCML4, SCUBE1, SDC4, SDCBP, SDF2L1, SEC14L1, SELL, SEMA4A, SERINC5, SERPINB1, SERPINB9, SERPINH1, SERTAD1, SERTAD3, SESN1, SESN3, SGK1, SH2D1A, SH2D2A, SH3BGRL3, SIRPG, SKAP2, SLA, SLA2, SLAMF1, SLAMF7, SLC16A3, SLC1A4, SLC1A5, SLC25A37, SLC27A2, SLC2A3, SLC4A10, SLC7A5, SLF1, SLFN5, SMARCD3, SMCO4, SMIM3, SNAP47, SNX9, SOCS1, SOCS3, SOD1, SOD2, SORL1, SOX4, SPATS2L, SPINT2, SPOCK2, SPON2, SPRY1, SPRY2, SPTBN1, SQLE, SQSTM1, SRGAP3, SRM, SRRT, SRSF7, STAG3, STAT1, STMN1, SVIL, SYNGR1, SYNM, SYTL2, TAF4B, TAGAP, TAGLN2, TANK, TBC1D4, TCF7, TENT5C, TGFBR3, TGIF1, THADA, THBS1, THEM4, TIAM2, TIFA, TIGIT, TIMP1, TIPARP, TLE1, TMEM107, TMEM123, TMIGD2, TNF, TNFAIP3, TNFRSF18, TNFRSF25, TNFRSF4, TNFRSF9, TNFSF10, TNFSF13B, TNFSF14, TNFSF4, TNFSF8, TNFSF9, TNIP3, TNS3, TOB1, TOX, TOX2, TP53INP1, TPI1, TPM4, TRABD2A, TRAF1, TRAF4, TRAT1, TRIB1, TRMO, TSC22D1, TSC22D3, TSHZ2, TSPAN13, TSPAN17, TSPYL2, TTC38, TTN, TUBA1A, TUBA1B, TUBA4A, TUBB2A, TXK, TXN, TXNIP, TYMP, TYROBP, UBC, UBE2S, UBXN11, UCP2, ULBP2, UPP1, VCAM1, VIM, VIPR2, VPS37B, WARS1, WDR74, WHRN, WIPF3, XBP1, XCL1, XCL2, YBX3, YPEL5, YWHAH, ZBED2, ZBTB10, ZBTB16, ZBTB32, ZC3H12A, ZC3H12D, ZDBF2, ZEB2, ZFAND2A, ZFP36, ZFP36L1, ZFP36L2, ZMIZ1, ZNF267, ZNF331, ZNF683, ZNF80
Column: mmc4.xlsx-Fig_4_TPM_of_CD8_genes-gene_name

Paper: PMC12549784
